Source: Rummagene, which extracts columns of genes from supplementary tables. Genes are given as human symbols even where the study used another organism, and not in the table's order.

Genes (8): AKT1 FOS PTGS2 TP53 CASP3 MMP9 TNF VEGFA
Column: fcimb-13-1140945.nxml--Target; fcimb-13-1140945.nxml--Core_target
Caption: = 16, (R)-cardione (degree = 15) in HLJDD were performed docking. As shown in **Table 4**  Docking results of target proteins and active compoundsAKT1TNFTP53VEGFAFOSPTGS2MMP9CASP3

Paper: PMC10060893
